Paper: PMC9892899
Source: Rummagene, which extracts columns of genes from supplementary tables. Genes are given as human symbols even where the study used another organism, and not in the table's order.

Column: Table_4.docx-0-ACVR1
Caption: Click here for additional data file
Genes (6): CHEK1, MET, H3C2, NTRK2, TP53, RB1

Column: Table_4.docx-0-AKT1
Caption: Click here for additional data file
Genes (6): CHEK2, MSH6, H3C3, NTRK3, TRAF7, SETD2

Column: Table_4.docx-0-ATRX
Caption: Click here for additional data file
Genes (5): HRAS, CIC, MYC, PARP1, SIRT2

Column: Table_4.docx-0-BRAF
Caption: Click here for additional data file
Genes (5): IDH1, SMARCA4, CTNNB1, MYCN, PDGFRA

Column: Table_4.docx-0-CCND2
Caption: Click here for additional data file
Genes (5): IDH2, PIK3CA, DDX3X, NF1, SMARCB1

Column: Table_4.docx-0-CCND3
Caption: Click here for additional data file
Genes (5): IGF1R, SMO, NF2, EGFR, PIK3R1

Column: Table_4.docx-0-CDK4
Caption: Click here for additional data file
Genes (5): KLF4, PPM1D, NOTCH1, FGFR1, SOX2

Column: Table_4.docx-0-CDK6
Caption: Click here for additional data file
Genes (5): KRAS, FUBP1, SUFU, PTCH1, NRAS

Column: Table_4.docx-0-CDKN2A
Caption: Click here for additional data file
Genes (5): NTRK1, TERT, H3-3A, MDM2, PTEN

Column: Table_4.docx-3-AKT1
Caption: Click here for additional data file
Genes (16): NBN, MAP2K1, POLE, GNA11, RAD51B, IGF1R, MLH1, U2AF1, RNF43, FGF3, ERBB3, NTRK2, SPOP, ATRX, CDKN2B, CCND2

Column: Table_4.docx-3-AKT2
Caption: Click here for additional data file
Genes (16): XPO1, AXL, MRE11, NF1, NTRK3, SRC, MAP2K2, CCND3, ERBB4, ROS1, PPARG, RAD51C, GNAQ, CHEK1, FGF19, JAK1

Column: Table_4.docx-3-AKT3
Caption: Click here for additional data file
Genes (15): PALB2, RAD51D, STAT3, SETD2, NF2, ERCC2, GNAS, BAP1, CCNE1, FGFR1, CHEK2, JAK2, MAP2K4, MSH2, PPP2R1A

Column: Table_4.docx-3-ALK
Caption: Click here for additional data file
Genes (15): MAPK1, PTCH1, PDGFRA, BRAF, H3-3A, RAF1, FGFR2, CDK2, CREBBP, MSH6, STK11, ESR1, SF3B1, NFE2L2, JAK3

Column: Table_4.docx-3-AR
Caption: Click here for additional data file
Genes (15): PDGFRB, KDR, PTEN, CDK4, MAX, MTOR, TERT, BRCA1, SLX4, FGFR3, RB1, EZH2, NOTCH1, H3C2, CSF1R

Column: Table_4.docx-3-ARAF
Caption: Click here for additional data file
Genes (15): HNF1A, CDK6, PTPN11, CTNNB1, KIT, MYC, RET, FANCA, SMAD4, NOTCH2, FGFR4, BRCA2, MDM2, PIK3CA, TOP1

Column: Table_4.docx-3-ARID1A
Caption: Click here for additional data file
Genes (15): KNSTRN, MDM4, FLT3, BTK, HRAS, SMARCA4, FANCD2, RAC1, TP53, RHEB, NOTCH3, DDR2, PIK3CB, CDK12, MYCL

Column: Table_4.docx-3-ATM
Caption: Click here for additional data file
Genes (15): CBL, FOXL2, RHOA, PIK3R1, FANCI, KRAS, MYCN, NRAS, SMARCB1, RAD50, CDKN1B, IDH1, TSC1, EGFR, MED12

Column: Table_4.docx-3-ATR
Caption: Click here for additional data file
Genes (15): RICTOR, IDH2, CCND1, NTRK1, MAGOH, PMS2, TSC2, SMO, MET, RAD51, ERBB2, MYD88, FBXW7, GATA2, CDKN2A

Column: Table_4.docx-4-AKT1
Caption: Click here for additional data file
Genes (11): TSC2, FGF19, KIT, SMARCA4, AXL, CDK2, PIK3R1, MTOR, RAD51C, DDR2, NOTCH3

Column: Table_4.docx-4-AKT2
Caption: Click here for additional data file
Genes (11): MYC, U2AF1, PMS2, EGFR, BAP1, KRAS, CDK4, RAD51D, SMARCB1, FGFR1, NTRK1

Column: Table_4.docx-4-AKT3
Caption: Click here for additional data file
Genes (11): ERBB2, POLE, NTRK2, CDK6, MDM2, FGFR2, MYCL, SRC, XPO1, RB1, BRAF

Column: Table_4.docx-4-ALK
Caption: Click here for additional data file
Genes (10): STAT3, RET, BRCA1, CDK12, ESR1, PPARG, MYCN, FGFR3, MDM4, NTRK3

Column: Table_4.docx-4-AR
Caption: Click here for additional data file
Genes (10): FGFR4, PTCH1, NBN, FANCA, MET, STK11, BRCA2, PALB2, CDKN2A, RICTOR

Column: Table_4.docx-4-ARID1A
Caption: Click here for additional data file
Genes (10): MLH1, RNF43, CCND1, FANCD2, CDKN2B, FLT3, TERT, PDGFRA, PTEN, NF1

Column: Table_4.docx-4-ATM
Caption: Click here for additional data file
Genes (10): RAD50, NF2, FANCI, ROS1, MRE11, PDGFRB, CHEK1, TOP1, H3C2, CCND2

Column: Table_4.docx-4-ATR
Caption: Click here for additional data file
Genes (10): RAD51, FBXW7, CCND3, PIK3CA, NOTCH1, CREBBP, HNF1A, MSH2, SETD2, TP53

Column: Table_4.docx-4-ATRX
Caption: Click here for additional data file
Genes (10): MSH6, NOTCH2, CCNE1, FGF3, SLX4, IGF1R, PIK3CB, RAD51B, TSC1, CTNNB1
